Paper: PMC5806104
Gene lists read by software from the paper's tables and supplementary files (Rummagene). Names were converted to human gene symbols, whatever the organism studied; row order is not kept.

Column: CAM4-7-420-s002.docx-0-Gene
Caption: sec for extending at 72°C. The primer sequences of genes were provided in Table **S1**  Table S1. Primer sequences for the quantitative polymerase chain reaction  Click here for additional data file
Genes (19): ACAT1 AURKA CAV1 CITED2 DUSP1 DUSP5 FOXO1 GAPDH IL1R1 IL6 IRS1 ITGA6 JAG1 NDC80 NOTCH2 RALB SMAD3 SMAD4 WNT5A
